Paper: PMC11424496 (part 2 of 2)
Gene lists read by software from the paper's tables and supplementary files (Rummagene). Names were converted to human gene symbols, whatever the organism studied; row order is not kept.

Column: JCMM-28-e70009-s002.xlsx-Table_S3-Unnamed_1
Genes (730): ABCA1, ACKR1, ACKR2, ACKR3, ACKR4, ACKR5, ACVR1, ACVR1B, ACVR1C, ACVR2A, ACVR2B, ACVRL1, ADCY1, ADCY7, ADCY8, ADCY9, ADCYAP1R1, ADGRB2, ADGRE2, ADGRE5, ADGRG1, ADGRL1, ADGRL2, ADGRL4, ADIPOR1, ADIPOR2, ADORA1, ADORA2B, ADRA2A, ADRA2B, ADRB2, ADRB3, AGR2, AGTR1, AGTR2, ALCAM, ALK, ALOX5, AMFR, AMHR2, APCDD1, APLNR, APLP2, AQP1, AQP6, ART1, ASGR1, ASGR2, ASIC3, ATP1A3, ATP6AP2, ATRN, AVPR1A, AVPR1B, AVPR2, AXL, BAMBI, BCAM, BDKRB1, BDKRB2, BEX3, BMPR1A, BMPR1B, BMPR2, BOC, BRS3, BTLA, C3AR1, C5AR1, C5AR2, CACHD1, CACNA1C, CALCR, CALCRL, CANX, CATSPER1, CAV1, CCKAR, CCKBR, CCR1, CCR10, CCR2, CCR3, CCR4, CCR5, CCR6, CCR7, CCR8, CCR9, CCRL2, CD109, CD151, CD177, CD180, CD19, CD1A, CD1B, CD1D, CD2, CD200R1, CD209, CD22, CD247, CD27, CD28, CD36, CD3D, CD3G, CD4, CD40, CD44, CD46, CD47, CD48, CD5, CD53, CD63, CD72, CD74, CD79A, CD80, CD81, CD82, CD9, CD93, CDH10, CDH19, CDH2, CDH5, CDH6, CDH7, CDON, CELSR1, CFTR, CHRM1, CHRM3, CHRNA4, CLDN2, CLDN4, CLEC10A, CLEC2B, CLEC4M, CMKLR1, CMKLR2, CNGA2, CNR1, CNTFR, CNTN1, CNTNAP1, CNTNAP2, COL13A1, COL17A1, CR1, CRHR1, CRHR2, CRLF1, CSF1R, CSF2RA, CSF2RB, CSF3R, CSPG4, CTLA4, CX3CR1, CXCR1, CXCR2, CXCR3, CXCR4, CXCR5, CXCR6, DCBLD2, DCC, DCHS1, DDR1, DDR2, DPP4, DRD2, DRD4, DSG1, DSG2, DYSF, EDA2R, EDAR, EDNRA, EDNRB, EGFR, ENG, ENPEP, EPHA1, EPHA10, EPHA2, EPHA3, EPHA4, EPHA5, EPHA6, EPHA7, EPHA8, EPHB1, EPHB2, EPHB3, EPHB4, EPHB6, EPOR, ERAP1, ERBB2, ERBB3, ERBB4, ERG28, ESAM, EZR, F11R, F2R, F2RL1, F2RL2, F2RL3, F3, FAP, FAS, FCER1A, FCGR1A, FCGR2A, FGFR1, FGFR2, FGFR3, FGFR4, FGFRL1, FLT1, FLT3, FLT4, FPR1, FPR2, FPR3, FSHR, FXYD6, FZD1, FZD10, FZD2, FZD3, FZD4, FZD5, FZD6, FZD7, FZD8, FZD9, GABBR2, GALR1, GALR2, GALR3, GAS1, GCGR, GFRA1, GFRA2, GFRA3, GFRA4, GHR, GHRHR, GHSR, GIPR, GJB2, GLP1R, GLP2R, GNRHR, GP1BA, GP1BB, GP6, GP9, GPC1, GPC2, GPC4, GPC5, GPIHBP1, GPR135, GPR151, GPR162, GPR20, GPR37, GPR37L1, GPR39, GPR75, GPR84, GRIN2C, GRIN2D, GRM1, GRM3, GRM4, GRM5, GRM7, GRPR, GUCY2C, GUCY2D, GYPE, HAVCR2, HCRTR1, HCRTR2, HFE, HHIP, HJV, HLA-F, HMMR, HRH1, HRH2, HRH3, HRH4, HTR1A, HTR1B, HTR1D, HTR1E, HTR1F, HTR2A, HTR2B, HTR2C, HTR4, HTR5A, HTR6, HTR7, ICOS, IFITM1, IFNAR1, IFNAR2, IFNGR1, IFNGR2, IFNLR1, IGF1R, IGF2R, IGFLR1, IL10RA, IL10RB, IL11RA, IL12RB1, IL12RB2, IL13RA1, IL13RA2, IL15RA, IL17RA, IL17RB, IL17RC, IL17RE, IL18BP, IL18R1, IL18RAP, IL1R1, IL1R2, IL1RAP, IL1RAPL1, IL20RA, IL20RB, IL21R, IL22RA1, IL22RA2, IL23R, IL27RA, IL2RA, IL2RB, IL2RG, IL31RA, IL33R, IL36R, IL36RN, IL3RA, IL4R, IL5RA, IL6R, IL6ST, IL7R, IL9R, INSR, ITGA1, ITGA10, ITGA11, ITGA2, ITGA2B, ITGA3, ITGA4, ITGA5, ITGA6, ITGA7, ITGA8, ITGA9, ITGAD, ITGAE, ITGAL, ITGAM, ITGAV, ITGAX, ITGB1, ITGB2, ITGB3, ITGB4, ITGB5, ITGB6, ITGB7, ITGB8, JMJD6, KCNA3, KCND1, KCND2, KCNJ10, KCNJ15, KCNJ4, KCNN4, KCNQ1, KCNQ3, KCNQ5, KDR, KEL, KIDINS220, KIR2DL1, KIR2DL3, KIR2DL4, KIR2DS4, KIR3DL1, KIR3DL2, KISS1R, KIT, KLB, KLRC1, KLRC2, KLRD1, KLRF1, KLRF2, KLRG1, KLRK1, KREMEN1, KREMEN2, LAMP1, LDLR, LEPR, LGR4, LGR5, LGR6, LHCGR, LIFR, LILRA3, LILRA4, LILRB1, LILRB2, LINGO1, LMBR1L, LPAR1, LPAR2, LPAR3, LPAR4, LRP1, LRP11, LRP2, LRP4, LRP5, LRP6, LRP8, LRRC4, LRRC4C, LSR, LTBR, LY96, LYVE1, MAG, MAGED1, MARCO, MAS1, MC1R, MC2R, MC3R, MC4R, MC5R, MCAM, MCHR1, MCHR2, MERTK, MET, MFRP, MGRN1, MIP, MLNR, MMP24, MOG, MPL, MRC2, MRGPRX1, MRGPRX2, MSN, MST1R, MTNR1A, MTNR1B, MTTP, MUSK, MYLK, MYLK2, NCR3, NCSTN, NECTIN1, NECTIN2, NECTIN3, NECTIN4, NEO1, NGFR, NMBR, NMUR1, NMUR2, NOTCH1, NOTCH2, NOTCH3, NOTCH4, NPBWR1, NPBWR2, NPFFR1, NPFFR2, NPR1, NPR2, NPR3, NPSR1, NPTN, NPY1R, NPY2R, NPY4R, NPY5R, NRCAM, NRP1, NRP2, NRSN1, NRXN1, NRXN2, NRXN3, NT5E, NTRK1, NTRK2, NTRK3, NTSR1, NTSR2, OCLN, OGFR, OLR1, OPRD1, OPRK1, OPRL1, OPRM1, OR1E1, OR1G1, ORAI2, OSMR, OXTR, P2RX7, P2RY12, P2RY14, PDCD1, PDCD2, PDE1A, PDE1B, PDE1C, PDGFRA, PDGFRB, PECAM1, PGAP6, PGRMC1, PHEX, PILRA, PLA2R1, PLAUR, PLD2, PLGRKT, PLPP6, PLSCR4, PLXNA1, PLXNA2, PLXNA3, PLXNA4, PLXNB1, PLXNB2, PLXNB3, PLXNC1, PLXND1, PRLHR, PRLR, PROCR, PROKR1, PROKR2, PTCH1, PTCH2, PTGDR, PTGDR2, PTGIR, PTH1R, PTH2R, PTPRA, PTPRB, PTPRC, PTPRD, PTPRF, PTPRG, PTPRM, PTPRS, PTPRU, PTPRZ1, PVR, QRFPR, RAMP1, RAMP2, RAMP3, RET, RHAG, RHBDL2, RIPK1, ROBO1, ROBO2, ROBO3, ROBO4, ROR1, ROR2, RPSA, RTN4R, RTN4RL1, RXFP1, RXFP2, RXFP3, RXFP4, RXRA, RYK, S1PR1, S1PR3, S1PR4, S1PR5, SCARB1, SCARF1, SCN10A, SCN4A, SCN5A, SCN8A, SCTR, SDC1, SDC2, SDC3, SDC4, SELE, SELL, SELP, SIGLEC10, SIRPA, SIRPB1, SIRPG, SLC16A2, SLC16A4, SLC17A7, SLC18A2, SLC18A3, SLC2A2, SLC37A1, SLC40A1, SLC44A5, SLC45A3, SLC5A11, SLC9C2, SMAD3, SMO, SORCS3, SORL1, SORT1, SPN, SSTR1, SSTR2, SSTR3, SSTR4, SSTR5, ST14, STRA6, TACR1, TACR2, TACR3, TBXA2R, TEK, TFR2, TFRC, TGFBR1, TGFBR2, TGFBR3, THBD, THY1, TIE1, TLR1, TLR2, TLR4, TLR5, TLR6, TLR7, TLR9, TMEM222, TMEM67, TMPRSS6, TNFRSF10A, TNFRSF10B, TNFRSF10C, TNFRSF10D, TNFRSF11A, TNFRSF11B, TNFRSF12A, TNFRSF13B, TNFRSF13C, TNFRSF14, TNFRSF17, TNFRSF18, TNFRSF19, TNFRSF1A, TNFRSF1B, TNFRSF21, TNFRSF25, TNFRSF4, TNFRSF6B, TNFRSF8, TNFRSF9, TNFSF4, TRADD, TRAF2, TRAF3, TREM2, TRHR, TRPC3, TRPC5, TSHR, TSPAN1, TYRO3, TYROBP, UNC5A, UNC5B, UNC5C, UNC5D, UTS2R, VANGL1, VIPR1, VIPR2, VLDLR, VTCN1, XCR1, ZNRF3

Column: JCMM-28-e70009-s002.xlsx-Table_S4-Table_S4_The_top_ER-interaction_pairs_across_cancer_types
Genes (673): A1CF, ABRAXAS2, ACTB, ACTL6A, ACTL6B, ACTR3B, ACTR5, ACTR6, ACTR8, ADNP, AEBP2, AICDA, AIRE, ALKBH1, ALKBH3, ANP32A, ANP32B, ANP32E, APEX1, APOBEC1, APOBEC2, APOBEC3A, APOBEC3B, APOBEC3C, APOBEC3D, APOBEC3F, APOBEC3G, APOBEC3H, ARID1A, ARID1B, ARID2, ARID4A, ARID4B, ASF1A, ASF1B, ASH1L, ASH2L, ASXL1, ASXL2, ASXL3, ATAD2, ATAD2B, ATF2, ATM, ATN1, ATR, ATRX, ATXN7, ATXN7L3, AURKA, AURKB, AURKC, BABAM1, BABAM2, BACC1, BAHD1, BANP, BAP1, BARD1, BAZ1A, BAZ1B, BAZ2A, BAZ2B, BCOR, BCORL1, BMAL1, BMI1, BPTF, BRCA1, BRCA2, BRCC3, BRD1, BRD2, BRD3, BRD4, BRD7, BRD8, BRD9, BRDT, BRMS1, BRMS1L, BRPF1, BRPF3, BRWD1, BRWD3, BTAF1, BUB1, CARM1, CBX1, CBX2, CBX3, CBX4, CBX5, CBX6, CBX7, CBX8, CDC6, CDC73, CDK1, CDK17, CDK2, CDK3, CDK5, CDK7, CDYL, CDYL2, CECR2, CHAF1A, CHAF1B, CHD1, CHD1L, CHD2, CHD3, CHD4, CHD5, CHD6, CHD7, CHD8, CHD9, CHEK1, CHRAC1, CHUK, CIRSR, CIT, CLNS1A, CLOCK, CRB2, CREBBP, CTBP1, CTBP2, CTCF, CTCFL, CUL1, CUL2, CUL3, CUL4A, CUL4B, CXXC1, DAPK3, DDB1, DDB2, DDX21, DDX50, DEK, DHX30, DMAP1, DNAJC1, DNAJC2, DNMT1, DNMT3A, DNMT3B, DNMT3L, DNTTIP2, DOT1L, DPF1, DPF2, DPF3, DPPA3, DPY30, DR1, DTX3L, DZIP3, EED, EHMT1, EHMT2, EID1, EID2, ELP2, ELP3, ELP4, ELP5, ELP6, ENY2, EP300, EP400, EPC1, EPC2, ERCC6, EXOSC1, EXOSC2, EXOSC3, EXOSC4, EXOSC5, EXOSC7, EXOSC8, EXOSC9, EYA1, EYA2, EYA3, EYA4, EZH1, EZH2, FBL, FOXA1, FTO, GABRG1, GADD45A, GADD45B, GADD45G, GATAD1, GATAD2A, GATAD2B, GFI1, GLYATL1, GLYR1, GSE1, GTF3C4, HASPIN, HAT1, HCFC1, HCFC2, HDAC1, HDAC10, HDAC11, HDAC2, HDAC3, HDAC4, HDAC5, HDAC6, HDAC7, HDAC8, HDAC9, HDGF, HELLS, HIF1AN, HINFP, HIRA, HIRIP3, HJURP, HLCS, HLTF, HMG20A, HMG20B, HMGB1, HMGN1, HMGN2, HMGN3, HMGN4, HMGN5, HNF1A, HP1BP3, HR, HSPA1A, HUWE1, IDH1, IDH2, IKZF1, ING1, ING2, ING3, ING4, ING5, INO80, INO80B, INO80C, INO80D, INO80E, JADE1, JADE2, JADE3, JAK2, JARID2, JDP2, JMJD1C, JMJD6, KANSL1, KANSL2, KANSL3, KAT2A, KAT2B, KAT5, KAT6A, KAT6B, KAT7, KAT8, KDM1A, KDM1B, KDM2A, KDM2B, KDM3A, KDM3B, KDM4A, KDM4B, KDM4C, KDM4D, KDM4E, KDM5A, KDM5B, KDM5C, KDM5D, KDM6A, KDM6B, KDM7A, KDM8, KEAP1, KMT2A, KMT2C, KMT2D, KMT2E, L3MBTL1, L3MBTL2, L3MBTL3, L3MBTL4, LAS1L, LEO1, LRWD1, MAP3K7, MAPKAPK3, MASTL, MAX, MAZ, MBD1, MBD2, MBD3, MBD4, MBD5, MBD6, MBIP, MBTD1, MCRS1, MDC1, MEAF6, MECOM, MECP2, MEN1, MGA, MGMT, MLLT1, MLLT10, MLLT6, MORF4L1, MORF4L2, MPHOSPH8, MRGBP, MSH6, MSL1, MSL2, MSL3, MTA1, MTA2, MTA3, MTF2, MYBBP1A, MYO1C, MYSM1, NAA60, NAP1L1, NASP, NAT10, NBN, NCOA1, NCOA2, NCOA3, NCOA6, NCOR1, NCOR2, NEK6, NEK9, NFRKB, NFYB, NIPBL, NOC2L, NPAS2, NPM1, NPM2, NSD1, NSD2, NSD3, NSL1, NUCLEOLIN, OGA, OGT, PAF1, PAK2, PARG, PARP1, PARP2, PARP3, PAXIP1, PBK, PBRM1, PCGF1, PCGF2, PCGF3, PCGF5, PCGF6, PCNA, PDP1, PELP1, PHC1, PHC2, PHC3, PHF1, PHF10, PHF12, PHF13, PHF14, PHF19, PHF2, PHF20, PHF20L1, PHF21A, PHF6, PHF8, PHIP, PIWIL4, PKM, PKN1, POGZ, POLE3, PPM1G, PPP2CA, PPP4C, PRDM1, PRDM10, PRDM11, PRDM12, PRDM13, PRDM14, PRDM15, PRDM16, PRDM2, PRDM4, PRDM5, PRDM6, PRDM7, PRDM8, PRDM9, PRKAA1, PRKAA2, PRKAB1, PRKAB2, PRKAG1, PRKAG2, PRKAG3, PRKCA, PRKCB, PRKDC, PRMT1, PRMT2, PRMT5, PRMT6, PRMT7, PRMT8, PRPF31, PRR14, PSIP1, RAD51, RAD54B, RAD54L, RAD54L2, RAG1, RAG2, RAI1, RARA, RB1, RBBP4, RBBP5, RBBP7, RBX1, RCC1, RCOR1, RCOR3, REST, RING1, RIOX2, RLIM, RNF168, RNF2, RNF20, RNF40, RNF8, RPS6KA3, RPS6KA4, RPS6KA5, RSF1, RUVBL1, RUVBL2, RYBP, SAFB, SAP130, SAP18, SAP25, SAP30, SAP30L, SATB1, SATB2, SCMH1, SCML2, SCML4, SENP1, SENP3, SETD1A, SETD1B, SETD2, SETD3, SETD4, SETD5, SETD6, SETD7, SETD9, SETDB1, SETDB2, SETMAR, SF3B1, SF3B3, SFMBT1, SFMBT2, SFPQ, SHPRH, SIN3A, SIN3B, SIRT1, SIRT2, SIRT3, SIRT4, SIRT5, SIRT6, SIRT7, SKP1, SMARCA1, SMARCA2, SMARCA4, SMARCA5, SMARCAD1, SMARCAL1, SMARCB1, SMARCC1, SMARCC2, SMARCD1, SMARCD2, SMARCD3, SMARCE1, SMC1A, SMCHD1, SMYD1, SMYD2, SMYD3, SMYD4, SNAI2, SP1, SP100, SP140, SPEN, SPOP, SRCAP, SRSF1, SRSF3, SS18L1, SSRP1, STK4, SUDS3, SUPT16H, SUPT3H, SUPT6H, SUPT7L, SUV39H1, SUV39H2, SUZ12, SYNCRIP, TADA1, TADA2A, TADA2B, TADA3, TAF1, TAF10, TAF12, TAF3, TAF4, TAF5, TAF5L, TAF6, TAF6L, TAF7, TAF8, TAF9, TAF9B, TDG, TDRD3, TDRD7, TDRKH, TET1, TET2, TET3, TEX10, TLE1, TLE4, TLK1, TLK2, TNP1, TNP2, TONSL, TOP2A, TOP2B, TP53, TP53BP1, TRIM16, TRIM24, TRIM27, TRIM28, TRIM33, TRRAP, TSSK6, TTF2, TTK, TYW5, UBE2A, UBE2B, UBE2D1, UBE2D3, UBE2E1, UBE2H, UBE2N, UBE2T, UBN1, UBR2, UBR5, UCHL5, UHRF1, UHRF2, UIMC1, USP11, USP12, USP15, USP16, USP17L2, USP21, USP22, USP3, USP36, USP44, USP46, USP49, UTY, VDR, VPS72, VRK1, WAC, WDR5, WDR77, WDR82, WSB2, YAF2, YEATS2, YEATS4, YWHAB, YWHAE, YWHAZ, YY1, ZBTB16, ZBTB33, ZBTB38, ZBTB4, ZCWPW1, ZHX1, ZMYM1, ZMYM2, ZMYM3, ZMYM4, ZMYM5, ZMYM6, ZMYND11, ZMYND8, ZNF217, ZNF516, ZNF532, ZNF541, ZNF592, ZNF687, ZNF711, ZNHIT1, ZRANB3, ZZZ3

Column: JCMM-28-e70009-s002.xlsx-Table_S4-Unnamed_4
Genes (671): A1CF, ABRAXAS2, ACTB, ACTL6A, ACTL6B, ACTR3B, ACTR5, ACTR6, ACTR8, ADNP, AEBP2, AICDA, AIRE, AK6, ALKBH1, ALKBH3, ANP32A, ANP32B, ANP32E, APEX1, APOBEC1, APOBEC2, APOBEC3A, APOBEC3B, APOBEC3C, APOBEC3D, APOBEC3F, APOBEC3G, APOBEC3H, ARID1A, ARID1B, ARID2, ARID4A, ARID4B, ASF1A, ASF1B, ASH1L, ASH2L, ASXL1, ASXL2, ASXL3, ATAD2, ATAD2B, ATF2, ATM, ATN1, ATR, ATRX, ATXN7, ATXN7L3, AURKA, AURKB, AURKC, BABAM1, BABAM2, BACC1, BAHD1, BANP, BAP1, BARD1, BAZ1A, BAZ1B, BAZ2A, BAZ2B, BCOR, BCORL1, BMAL1, BMI1, BPTF, BRCA1, BRCA2, BRCC3, BRD1, BRD2, BRD3, BRD4, BRD7, BRD8, BRD9, BRDT, BRMS1, BRMS1L, BRPF1, BRPF3, BRWD1, BRWD3, BTAF1, BUB1, CARM1, CBX1, CBX2, CBX3, CBX4, CBX5, CBX6, CBX7, CBX8, CDC6, CDC73, CDK1, CDK17, CDK2, CDK3, CDK5, CDK7, CDYL, CDYL2, CECR2, CHAF1A, CHAF1B, CHD1, CHD1L, CHD2, CHD3, CHD4, CHD5, CHD6, CHD7, CHD8, CHD9, CHEK1, CHRAC1, CHUK, CIRSR, CIT, CLNS1A, CLOCK, CRB2, CREBBP, CTBP1, CTBP2, CTCF, CTCFL, CUL1, CUL2, CUL3, CUL4A, CUL4B, CXXC1, DAPK3, DDB1, DDB2, DDX21, DDX50, DEK, DHX30, DMAP1, DNAJC1, DNAJC2, DNMT1, DNMT3A, DNMT3B, DNMT3L, DNTTIP2, DOT1L, DPF1, DPF2, DPF3, DPPA3, DPY30, DR1, DTX3L, DZIP3, EED, EHMT1, EHMT2, EID1, EID2, ELP2, ELP3, ELP4, ELP5, ELP6, ENY2, EP300, EP400, EPC1, EPC2, ERCC6, EXOSC1, EXOSC2, EXOSC3, EXOSC4, EXOSC5, EXOSC7, EXOSC8, EXOSC9, EYA1, EYA2, EYA3, EYA4, EZH1, EZH2, FBL, FOXA1, FTO, GABRG1, GADD45A, GADD45B, GADD45G, GATAD1, GATAD2A, GATAD2B, GFI1, GLYATL1, GLYR1, GSE1, GTF3C4, HASPIN, HAT1, HCFC1, HCFC2, HDAC1, HDAC10, HDAC11, HDAC2, HDAC3, HDAC4, HDAC5, HDAC6, HDAC7, HDAC8, HDAC9, HDGF, HELLS, HIF1AN, HINFP, HIRA, HIRIP3, HJURP, HLCS, HLTF, HMG20A, HMG20B, HMGB1, HMGN1, HMGN2, HMGN3, HMGN4, HMGN5, HNF1A, HP1BP3, HR, HSPA1A, HUWE1, IDH1, IDH2, IKZF1, ING1, ING2, ING3, ING4, ING5, INO80, INO80B, INO80C, INO80D, INO80E, JADE1, JADE2, JADE3, JAK2, JARID2, JDP2, JMJD1C, JMJD6, KANSL1, KANSL2, KANSL3, KAT14, KAT2A, KAT2B, KAT5, KAT6A, KAT6B, KAT7, KAT8, KDM1A, KDM1B, KDM2A, KDM2B, KDM3A, KDM3B, KDM4A, KDM4B, KDM4C, KDM4D, KDM4E, KDM5A, KDM5B, KDM5C, KDM5D, KDM6A, KDM6B, KDM7A, KDM8, KEAP1, KMT2A, KMT2C, KMT2D, KMT2E, L3MBTL1, L3MBTL2, L3MBTL3, L3MBTL4, LAS1L, LEO1, LRWD1, MAP3K7, MAPKAPK3, MASTL, MAX, MAZ, MBD1, MBD2, MBD3, MBD4, MBD5, MBD6, MBIP, MBTD1, MCRS1, MDC1, MEAF6, MECOM, MECP2, MEN1, MGA, MGMT, MLLT1, MLLT10, MORF4L1, MORF4L2, MPHOSPH8, MRGBP, MSH6, MSL1, MSL2, MSL3, MTA1, MTA2, MTA3, MTF2, MYBBP1A, MYO1C, MYSM1, NAA60, NAP1L1, NASP, NAT10, NBN, NCOA1, NCOA2, NCOA3, NCOA6, NCOR1, NCOR2, NEK6, NEK9, NFRKB, NFYB, NIPBL, NOC2L, NPAS2, NPM1, NPM2, NSD1, NSD2, NSD3, NSL1, NUCLEOLIN, OGA, OGT, PAF1, PAK2, PARG, PARP1, PARP2, PARP3, PAXIP1, PBK, PBRM1, PCGF1, PCGF3, PCGF5, PCGF6, PCNA, PDP1, PELP1, PHC1, PHC2, PHC3, PHF1, PHF10, PHF12, PHF13, PHF14, PHF19, PHF2, PHF20, PHF20L1, PHF21A, PHF6, PHF8, PHIP, PIWIL4, PKM, PKN1, POGZ, POLE3, PPM1G, PPP2CA, PPP4C, PRDM1, PRDM10, PRDM11, PRDM12, PRDM13, PRDM14, PRDM15, PRDM16, PRDM2, PRDM4, PRDM5, PRDM6, PRDM7, PRDM8, PRDM9, PRKAA1, PRKAA2, PRKAB1, PRKAB2, PRKAG1, PRKAG2, PRKAG3, PRKCA, PRKCB, PRKDC, PRMT1, PRMT2, PRMT5, PRMT6, PRMT7, PRMT8, PRPF31, PRR14, PSIP1, PWWP3A, RAD51, RAD54B, RAD54L, RAD54L2, RAG1, RAG2, RAI1, RARA, RB1, RBBP4, RBBP5, RBBP7, RBX1, RCC1, RCOR1, RCOR3, REST, RING1, RIOX2, RLIM, RNF168, RNF2, RNF20, RNF40, RNF8, RPS6KA3, RPS6KA4, RPS6KA5, RSF1, RUVBL1, RUVBL2, RYBP, SAFB, SAP130, SAP18, SAP25, SAP30, SAP30L, SATB1, SATB2, SCMH1, SCML2, SCML4, SENP1, SENP3, SETD1A, SETD1B, SETD2, SETD3, SETD4, SETD5, SETD6, SETD7, SETD9, SETDB1, SETDB2, SETMAR, SF3B1, SF3B3, SFMBT1, SFMBT2, SFPQ, SHPRH, SIN3A, SIN3B, SIRT1, SIRT2, SIRT3, SIRT4, SIRT5, SIRT6, SIRT7, SKP1, SMARCA1, SMARCA2, SMARCA4, SMARCA5, SMARCAD1, SMARCAL1, SMARCB1, SMARCC1, SMARCC2, SMARCD1, SMARCD2, SMARCD3, SMARCE1, SMC1A, SMCHD1, SMYD1, SMYD2, SMYD3, SMYD4, SNAI2, SP1, SP100, SP140, SPEN, SPOP, SRCAP, SRSF1, SRSF3, SS18L1, SSRP1, STK4, SUDS3, SUPT16H, SUPT3H, SUPT6H, SUPT7L, SUV39H1, SUV39H2, SUZ12, SYNCRIP, TADA1, TADA2B, TADA3, TAF1, TAF10, TAF12, TAF3, TAF4, TAF5, TAF5L, TAF6, TAF6L, TAF7, TAF8, TAF9B, TDG, TDRD3, TDRD7, TDRKH, TET1, TET2, TET3, TEX10, TLE1, TLE4, TLK1, TLK2, TNP1, TNP2, TONSL, TOP2A, TOP2B, TP53, TP53BP1, TRIM16, TRIM24, TRIM27, TRIM28, TRIM33, TRRAP, TSSK6, TTF2, TTK, TYW5, UBE2A, UBE2B, UBE2D1, UBE2D3, UBE2E1, UBE2H, UBE2N, UBE2T, UBN1, UBR2, UBR5, UCHL5, UHRF2, UIMC1, USP11, USP12, USP15, USP16, USP17L2, USP21, USP22, USP3, USP36, USP44, USP46, USP49, UTY, VDR, VPS72, VRK1, WAC, WDR5, WDR77, WDR82, WSB2, YAF2, YEATS2, YEATS4, YWHAB, YWHAE, YWHAZ, YY1, ZBTB16, ZBTB33, ZBTB38, ZBTB4, ZCWPW1, ZHX1, ZMYM1, ZMYM2, ZMYM3, ZMYM4, ZMYM5, ZMYM6, ZMYND11, ZMYND8, ZNF217, ZNF516, ZNF532, ZNF541, ZNF592, ZNF687, ZNF711, ZNHIT1, ZRANB3, ZZZ3

Column: JCMM-28-e70009-s002.xlsx-Table_S7-Unnamed_1
Genes (21): ACTL6B, APOBEC1, BRD4, CUL2, DNMT3L, HDAC4, HLTF, ING3, KMT2A, MBD5, MBIP, MEAF6, PRDM15, RCC1, REST, SENP3, TOP2B, TP53, TRIM28, TRRAP, UBE2A
